Gene lists read by software from the paper's tables and supplementary files (Rummagene). Names were converted to human gene symbols, whatever the organism studied; row order is not kept.

Genes (1356): ACLY SMAD4 GRWD1 SRRT CNOT1 DNMT3A RHOBTB2 SOCS1 CCN2 FBXL4 RFFL ARID5B CEBPA CDK9 TLK1 TOE1 PAN3 SIRT1 LIMK2 CDS2 PTMS TFDP1 FIGN IQCB1 FBXO38 LMTK1 SLC39A14 NIP7 YPEL5 EZR HIPK1 PGP NOC2L PCGF5 TLE4 CEP170B FGD6 EIF3B SIRAL2 SPRY1 ANKRA2 SERTAD1 DDX24 ALDH3A2 NTMT1 SMC3 KIAA1958 PHF3 CRYAA TPM1 FOSL1 CREB3L3 PUS1 RUNX1 BIRC7 PIK3CD TXNL4B SLBP ITPR2 INAVA RACGAP1 GATAD2B KLHL23 ZNF740 ZNF704 CDK19 TP53RK ZFYVE26 ALKBH5 ARFGEF2 ZNF552 SLC2A3 DCUN1D3 MAP3K14 MTMR10 TAF1D SERPINE1 NR2F2 TNKS2 SEMA4C ALDH1B1 F3 OXR1 RAD21 DHX33 TRIP10 DCAF12 WEE1 PDCD4 SORL1 BTN2A1 TPM4 ACSS2 RDH13 PLIN2 NFAT5 NHSL1 NOP58 MET NEU1 RNF145 TOMM40 GPRIN1 SLC16A3 TRIM11 CYP1A1 SKIL TNS4 RPL7L1 NKX2-5 CCNE1 TOR1AIP2 MKNK2 ZNF644 MRPS17 TUBG1 RRP12 FDFT1 ASXL2 SOX9 HHEX CENPF PRMT1 TAOK2 TNKS KCNJ10 TBX3 FOXA2 MTA2 RIF1 PSMD11 RIN1 VPS18 FBXO45 PIM2 SIK2 ZFP36L1 PLEKHO2 FOS ST3GAL2 NOP16 KYNU MIDN UTP6 TAF5L CEBPB ATRN HMOX1 PROX1 CDC37L1 TIGAR INTS2 BACH1 RB1CC1 SERPINH1 SFN NXT1 KLHL21 BTG3 CSK DUSP8 GRB7 GAS2L3 SDC1 TEAD4 SPATA13 CCDC137 TTC3 GPANK1 HEATR3 GPT2 EPO PDPR CEBPG PTPRG COBLL1 RNF38 DGKE HSDL2 MTMR4 DUSP10 ZBTB2 GOLGB1 RETSAT RRAD CAMLG CCN1 MARCHF6 OARD1 SLC38A12 ZNF114 FTSJ3 INPPL1 RASD1 TSC1 RNF166 FST BIRC2 MEF2D PRKAR1A MED23 MDM2 EVA1A ATP5F1D TRAK1 IL1RAP NCOA3 RBM28 SLC2A2 PTPN4 SLC16A1 DAPK1 EHD1 KDM6B TMT1A TSKU TXLNA SLC6A4 PUM1 NAT9 ATF2 RAP1GAP MUL1 GPC1 CBLB MAP2K3 LARP4B GLIS2 SRSF7 ZMYND19 PNPT1 STARD4 AHDC1 TIMM17A SGCA BBS12 DAB2 CAVIN1 HECTD1 CNN2 RPF2 CCND2 YPEL3 MRAS ZNF517 ENO2 A1CF ARPC5L BATF2 TUBB2A ZNF703 TASOR2 MEX3A POLR3K ZBTB7A RAPGEF2 C21orf58 ACOX1 DBN1 ZNF277 NFKB2 MCAM NF1 IER3 PNRC1 RNF141 SNAPC4 CCNT2 RHEX AHNAK JUNB URB2 HSPH1 PLEKHG3 CEMIP2 STOM ZBTB14 PCBP4 KLHDC2 TRMT61A SNIP1 INF2 TRIB3 BAIAP2 TCF7 RETREG2 JPT1 RBM33 CDC25A TNFRSF1A ACTB UBE2J2 ATAD3B NPLOC4 TRA2A ADCY6 ATRX UAP1L1 ITGA7 DUSP14 MRPL10 FOXP1 ACTG1 SGPL1 NIPBL PDP2 YBX3 RRP1 TBC1D23 GNAZ BAZ1A RARG U2AF2 EDA2R NR2C2AP MTMR12 KRABD3 CTTN NCOA2 NBR1 GOLPH3L BRIX1 DDI2 SIN3A UBC SNRK HOMEZ INHBE LCOR ZBTB38 HPCA MARCHF8 PTK2 ZNF217 ARHGAP17 AGPAT2 SMAP2 MRTO4 FAM193B TGFB1 GIGYF1 POLR3D CORO1C ANKRD16 CERK SIAH2 KDM4A IFIT3 MAT2A RNMT ARHGAP26 GDPD5 TNFRSF10A PRKAB2 VASP DEDD2 BEND3 PDGFB MYBBP1A IRS1 LSS HMGB2 ERRFI1 KHNYN XPO5 ITPKA SYNE1 MTSS1 FGFRL1 ODC1 NKX3-1 CYCS CXADR DYRK2 ARRDC2 ELMO3 TLCD4 DDX31 ZKSCAN8 ZMYND8 CCNG2 HBP1 AKAP9 RELT ZBTB22 MKRN1 DCP2 HSPA8 PTPRH ID1 RASSF3 CDK7 SGK2 PLLP RCOR2 RFC1 ZBTB44 SORT1 ECT2 VEGFA SMOX LYAR AKIRIN2 CARD9 NR3C1 HNMT FBXO31 BDH1 CHMP1B MMD BRD3 STMN3 UBXN7 NSDHL FGG TBC1D4 FNIP2 NSUN2 CIT BPTF SQSTM1 NOP56 SESN1 ZCCHC8 ID2 TOB1 AMOTL2 KBTBD8 ARL6IP1 BBC3 CNOT12 TOP1 FOXJ3 ZXDB MBNL2 POLR1G HR SLC38A2 GRAMD4 PEG3 TCF7L2 MYO1C SLC41A1 CISD3 KDM3A TRMU SLC25A22 RAB30 TCOF1 PISD GIGYF2 MRPS34 RRP9 MPP3 C6orf132 GPATCH4 UBR2 NSMF RETREG3 ISX PNO1 PDRG1 IL1R1 SORBS3 FSCN1 DLX1 NGFR GSPT1 ANKRD40 KLC2 DUSP4 DTX4 PLCG1 EEA1 GMCL1 PLK2 PHF8 EHD4 KLHL26 PNPLA8 NUAK2 PLK3 GOT1 FRY NOM1 ZNF232 AFAP1 FASN MADD GCLC ATF7IP TSLIG3A OGFR EGR1 TPRN LIMA1 TRAF2 EIF2AK4 SERINC1 CPEB4 KMT2A ZNF510 ZNF608 CDKN2B GTF3C4 LIPG ORMDL3 DDIT4 IL11 PLCD3 FEM1C DCAF16 TNFSF10 PPP1R13B NKIRAS2 PNP PHAF1 EPHA2 CDKN2C TBKBP1 FMR1 TENT4A CDKN2D MLLT10 CSF1 EPS8L2 MVK PPM1A BCL7B EIF4A3 PTPRK PDLIM5 GPSM1 NIBAN2 MICA MVD TSPAN17 DIPK2A CAT NFKBIA ADORA2B NOL6 CTSH NKD2 TIMM44 AMBRA1 INPP5F TGIF1 KLHL14 DUSP3 SQLE CBL PHF21A DUSP7 NACC2 SH3D19 CNDP2 JDP2 C2CD2 PLXNB3 EXOSC4 DIDO1 LGR4 CHD2 UBE2H APAF1 ESRRA MRPL36 LRRC8A PXDC1 PTP4A1 DYNLL2 SH2B3 PRMT2IP ETS2 BCLAF1 KLB ZNRF1 JAG1 PITX1 KRT18 CBX6 ICOSLG FKBP5 PLA2G3 KAT7 FAM171A1 NIFK REC8 NOLC1 FZD5 TLE3 NR2F6 KIF20A BHLHE40 CCDC117 PUM3 SMC2 GGT7 NES BCL3 PDCD11 SOS2 RSF1 PPM1H ALAS1 TADA2B STRN URGCP KDM5A RIOK1 HELZ ARHGEF3 ASPNAT PUS7 HSD17B11 TFPI MAST4 ZNF443 KPNB1 CPD TNFRSF12A BRAF WNK4 HMOX2 WDR5 MANF CTPS1 TXNIP ZBTB7B YTHDF1 CREB3L2 TINAGL1 UBN2 BCL6 OTX1 TGFBR3 ZNF710 GATA4 ASB6 SRF TRIM15 IL1RN MBTD1 ZNF48 BICD2 LGR5 MLX DUSP1 GNL2 VPS4B NCR3LG1 NDUFAF4 DDX5 NEK2 C2orf68 SPHK1 YWHAG WASL HSPA4L BAHD1 CCND1 GTPBP4 CHSY1 RNF122 RBM5 TNPO2 BCAR1 ARHGAP5 NOL9 RORA SEMA3B TBC1D14 SP1 KLF10 SESTD1 TNRC6A ALB MSMO1 KDM3B PLSCR4 ELOVL1 COMMD5 ELOA CCDC28A ZFX ISOC1 RPRD2 BCL2L1 TNRC6B KCMF1 SERINC3 IFNGR1 REV3L BHLHA15 CKAP2L FBXL12 IER2 BMF EPC2 NAGPA SASH1 ACSL5 SLC7A11 PWP2 CCDC85B RABGAP1 FNDC3B FOXC1 AK1 MIS18BP1 PUM2 SLC1A5 YRDC IRF2BP2 KANK2 ATXN2 CD2AP LRRC8B FHOD1 NACC1 PHLDB2 CISH USP2 SLC25A30 FAM217B S1PR2 WIPI2 DAAM1 RSRC2 ATG14 FLAD1 UHRF1 EVPL ZRANB1 RRS1 PPFIBP2 SLC2A1 RNF43 JMY RICTOR LRP8 SGF29 CXXC5 CORO2A TRIM8 GSTA1 AKIRIN1 ADARB1 ZC3H12D CAVIN2 GCH1 BAMBI EDN1 PIK3R3 CHST10 FBXO8 AURKB ARHGDIA THBS1 ABHD6 SGK1 FOXN3 HES1 VCPIP1 BTN3A2 IL4R BSDC1 ZYX HNF4A ATP6V0A2 KLF15 CILK1 LMTK3 CCND3 NSUN5 CREBRF MRM2 DNAJB14 HMG20A RECQL5 DIXDC1 YWHAH MAFG BTBD3 MINDY1 CNOT6L NEIL2 COX19 FOXA3 CAMSAP2 HSD17B2 PSME3 TAT ATXN7L3 DPYSL2 SRARP MAP4K3 LDLRAD4 THRAP3 FDX1 CDKN1B ATP9A ZC3H12A INSR DNAJC2 RRP1B RBL2 YIPF4 CDC14B MRPL17 SMAD9 PHETA1 TLNRD1 ENPP1 MAN1A1 DNTTIP2 TENT5A MAD2L1BP CNP TUBB6 WTIP RANBP10 SMAD7 PES1 TMEM201 KMT5A TMEM51 PPARGC1A RSBN1 ERF ACADSB C1orf198 TESK2 ERBB3 YKT6 LEO1 ZKSCAN1 WDR81 XRN1 PLD1 MID1IP1 TOP2A HK2 FXR1 PHLDB1 DST SERPINB9 TFEB CIDEC WDR46 JMJD1C FARSA EHBP1L1 HRAS SSTR3 STARD13 TRIM23 EAPP DSP DNAJB1 PVR NAA10 HERPUD1 CNOT8 CDC42SE1 RALGAPA1 ERLEC1 RRP7A TUSC2 RNF25 LONRF1 TRAF4 DKC1 PEA15 PKP3 MED1 ZMIZ1 HYAL2 SNAI1 KANSL1 PCYT2 CDCA4 MPZ FLVCR1 SRSF3 FNDC5 TBX2 FBLIM1 ARID4B ITPRIPL1 PFKFB3 RNF139 LTBR NRSN2 EEPD1 RELL1 PIK3R4 PLPP3 NPAS2 PDGFA MAPK13 SYDE1 TRIM33 PGAM5 ARHGEF16 LZTS2 INTS15 TMF1 ALDH1A1 GFOD1 PTMA HDHD3 EMSY NFE2 LURAP1L EIF4B PCMTD1 GMNN SURF6 PHLPP1 LAD1 CENPC VAV3 DNAJB4 SLC1A2 DYNLL1 KIF1B PGF ADAMTS4 NECTIN2 MAK16 RUSC1 IGF1R MARF1 MTCL2 RNF13 MLLT6 KANK1 ZBTB40 CBX4 PIM1 NR4A1 AP1M2 FADS2 XPO6 C2CD2L PLIN4 ATF3 EIF2B4 MSI1 ARHGEF28 KDM2A NFYA TUT4 CNKSR3 NBAS LRFN4 PHIP LIF IMP4 ZFP36 KIF5A TUBB4B BRD8 BRPF1 SMTNL2 ATG16L1 DHX40 SLC22A9 ZNF121 SEPSECS PPP1R2 HNRNPAB RNF44 SLC25A11 ITPKC UBE4B KLF16 ZC3H4 MROH6 KLHL18 E2F4 BYSL TAF13 SLC25A25 ZNF598 TBX4 ASXL1 AP1AR PHLDA1 SLC19A2 CDR2 ZNF784 WDR1 LIFR DOK4 PRDM10 NCEH1 MICALL2 CALCOCO1 MRTFB ARHGEF2 RASSF7 RBM38 ETV5 CCNQ ABCG8 FOXK2 LRRC59 IDI1 TRIM24 TEAD1 NOP2 CDR2L MARCKS KAZN PDLIM7 SEMA3F PPP1R18 DLC1 RBM12 GAB1 VCL TSEN54 STIP1 GSE1 KCTD5 AIRIM CCNG1 PPP1R14B NOTCH1 TIMM22 MISP GJC2 ZNF668 LETM1 NEDD9 XBP1 MTMR3 PA2G4 NFE2L3 PPARGC1B THAP11 HOMER1 ABCF2 ITGA2 RUSC2 RNF40 LMO7 HNRNPF PCK1 TTL MRPL20 HIF1A ENC1 SEL1L TLCD3A SLU7 NAV2 ACVR2B PFDN2 EPHA1 BCAT2 CLK1 CYP24A1 HMGCS1 EPN3 GARRE1 ADRM1 DHCR7 CARD10 SIRT7 RMND5A MAF1 IGFBP6 KCTD15 BANP JMJD6 RMND1 USP36 UNK SNTA1 DDX56 VEZF1 ACTA1 BTG1 CEP85 ZNF408 ID3 GATA2 ABCC2 STC2 TNFAIP3 SLC20A1 PDE4DIP MARS2 FAXDC2 ZBTB9 ST6GAL1 GRK2 GCNT3 SRSF6 STAG2 SDC4 RASSF1 TMEM120B PLEKHG2 CELF1 GRPEL1 UBR3 AEN INSIG2 UBTD1 TESC ALAD RFLNB SETDB2 FAT4 TUBE1 CDC42EP1 RXRB GFUS CDC42EP2 TMEM245 CCDC51 LRWD1 SYNJ2 INHBB ESRP2 HLF CDK5R1 USP27X GADD45A PRPF4 FADS1 SLC12A7 LPCAT1 KAT6B EIF4EBP2 CERS4 SH3RF1 TIMP3 AKAP13 MTSS2 RNGTT PEG10 JUN ANKZF1 TRIB1 STAU1 BTG2 NEK7 CYP8B1 SYF2 PAWR FAM169A METTL13 IQSEC1 PRKAA2 MXD1 UTP4 AP5B1 ZNF518A EPPK1 SDE2 CAMKK1 TOMM34 LRRC41 DDX17 NCAPD2 PSPC1 NET1 DDX21 PLEKHF1 TRMT6 NCS1 SOS1 ST3GAL4 SHB GCC2 IPO13 PHRF1 IGSF8 COQ8A UBL4A EGLN3 MGME1 HMGCR GPBP1L1 FKBP4 TGFBR2 SIK1 RCOR1 RRP36 FGA MAPK12 EFHD2 LEMD3 TGFA AJUBA KIF20B ICAM1 ANKRD13D SLC23A2 CTNND1 CCDC88C UBE2Q1 PLEKHA4 MAGI3 PALMD PNMA1 RNF103 UBE2S IGFBP1 ARID4A UBE2G2 TTK AXIN2 OTUD1 PTPRA EEIG1 PRICKLE3 RNF125 INCENP ANO6 ASPM SPOCK2 TRAF3 SYBU ATP6V0B SH3BP2 ABCF1 FGFR3 SLC3A2 TRMT1L NR2F1 CHD6 AMD1 UBR5 ZBTB46 CCDC86 PDE12 LANCL1 CNNM2 RPIA PFKFB4 PHF23 TP53INP1 PTRH2 ANAPC1 AKR1C2 WDR3 FBXL3 ANGPTL8 ALDH1L1 THAP4 ATAD1 TMEM70 CDC34 PIK3R1 LRG1 CBARP KIAA1217 ABT1 CD2BP2 TNFRSF10D PLD6 COA7 SACK1G PLEKHO1 SYNPO TM4SF1 TOPBP1 ST3GAL1 CDKN1A CCDC127 USP34 GEMIN5 DOHH DEPP1 NKTR ENTR1 GNB1L NFKBIE KRT8 CTDSP2 GPATCH8 ZNF503 RAB3GAP2 SYNGR2 PNKD POLR1E LRFN1 ARID5A MRPS23 PPP1R3C IGBP1 SPINDOC KMT2E TMC6 OGT CEP350 PJA2 FLNC RHOB LDLR SLX9 PLAG1 GDF15 KLF13 HEATR5B RELB ADAP1 DHRS3 ZNF787 NAB2 UTP3 ATAD3A TTLL12 ZFYVE1 REST POLR1B TMEM97 WWTR1 MAN2A1 BAK1 FITM2 SETD2 SEMA7A MBNL1 PAK1IP1 ACVR1B IKZF5 RAB22A DCAF7 TSSC4 DIP2B PRP4K TRIM35 PCYT1A TXNRD1 KRT19 ZCCHC14 TGIF2 ULK1 KCTD13 HMCES GPD1 CREB1 NUPR1 IFRD2 SLC7A5 PPM1F JARID2 HDAC5
Column: 13073_2022_1036_MOESM10_ESM.xlsx-Liver_IGF1-Gene

Genes (794): ZFYVE27 ENO3 SERPINA1 IFI35 UTP20 UBTF MISP IFNGR2 HIF1A BIRC6 PSMB8 PPP2R1B TARS1 UBE2L6 FGL1 AKAP1 IRF1 GAN SNRK PC GK TGIF1 TNFAIP1 AJUBA LRP10 ACSL5 NACC2 BATF2 NT5C2 RHBG FZD4 SERPINB9 MNX1 NFE2 ZMYND8 TMEM169 C1RL UGGT1 ARID5A TOP1 TRIP12 KMT2A ZBTB21 CNNM2 ARID3A ZC3HAV1 EDEM1 MSX1 LRRC45 IFNAR2 FOXA1 TP53INP1 ARHGEF2 MAP1B P3H3 WEE1 USP3 CAMSAP3 KMT5C YTHDF2 AOX1 SEPSECS NUP98 FOXN2 DDX42 SPINDOC PPRC1 SORBS3 STARD13 TSKU LSG1 VCL ZNRF1 FOSL2 CBX2 SELENOS FGB ARID5B B3GNT3 RRP7A EPN3 HIPK2 PDLIM5 IFNAR1 KANK2 AMD1 LCN2 SKIL CHUK TGM2 DDX21 MAST1 BMF ATP1A2 NUDT18 ODC1 C1orf226 PLEKHH3 IWS1 FBXO31 GPAM SRSF7 KLF10 SNTB2 TJP3 VCAN SH3RF1 RFX2 TMEM121 SHFL JADE2 ITPR1 PTCH1 NR2F2 SLC4A2 RELN RGS3 H2AX KCTD1 NUFIP2 EPAS1 OSMR MCM2 UTRN DDX5 ZC3H12D CHEK2 NTN4 IL4R CASP7 CCN2 MTMR4 C1orf198 TRIM21 SUCO TCF7L2 BMPR2 SORT1 CHD1 GPD1 RAB3IL1 P2RY8 KLB MBNL1 PARD6B RGS14 ORM1 ARMCX3 SQSTM1 RNF213 COL1A2 FLOT2 ARFGAP3 ADCY9 KLF15 NUP50 GLRX SETD2 PIM1 USP34 DENND4A GRK3 TIMP1 FAM110B BCL7A ELF3 EPHB4 CSF3R SYNJ2 ZNF217 PPP1R9B LRFN1 BATF3 JADE1 PLEKHA4 DEPP1 NFIL3 E2F2 PCM1 CLDN19 HDAC5 NUMBL MVP NOP2 UBASH3B USP9X DENND5A GEMIN5 ATF3 LAMB1 TNIP2 RAPGEF5 YWHAG SMARCA1 SMAD6 GSPT1 RHPN2 MGA SEPHS2 GADD45B TMPRSS3 ITGA2 ALAS1 BTG2 SPP1 SIK2 EHMT2 LPIN1 BAK1 TXLNA F2RL1 PHACTR4 FOXA2 USP30 PDGFA KLF6 EFNB1 URB2 PPARD CYBC1 RALGAPA1 BHLHE40 LOXL4 TRIM38 KITLG TENT5B NFXL1 UNC5CL HAUS5 NAMPT HSPA12A PTPRK TFEB BZW2 GSE1 MCL1 ZNRF3 TRIM65 SIN3A MAPRE2 SNX21 CNOT1 HES1 SMTN LIMD1 GIGYF1 TACC1 OSGIN1 HERPUD1 CCDC86 PLS3 ETV6 PRRC2B MARCHF3 RIGI PLSCR4 HUWE1 ZNF503 FILIP1L STING1 SYNE2 UHRF1 SOCS1 DNMT3B PRKDC TFPI TRAK1 CDC14A GPANK1 RNF19B P2RY6 SEC16A TNS3 FGG CEBPD AHR C4BPA ETS2 SLC7A2 BANP CHSY1 RHOU PPP1R16A RB1 ERRFI1 PER1 COQ8B PROM1 DLGAP4 TPM1 C1R IRS1 SH3BP4 SLC20A1 ASAP1 TGFBR3 DHRS2 CCNL1 PWP2 RIOX2 MARCHF8 MT1F SALL2 AFF1 CD74 DTNBP1 ADRA1D TASOR2 SLC7A5 GNAZ THPO SH3PXD2A GAB1 TRIM45 NIBAN2 TM4SF1 C19orf25 TP53BP1 PRKCD MARF1 TRIM40 OXR1 VAV3 MAST3 IL1R1 ADRA2C IFFO2 SSX2IP STOM CERS4 IL1RAP CCDC9 CDT1 NFATC2 POLR3A SOWAHA MMACHC GFOD1 LEPROTL1 IL6ST FHOD1 NCOA3 NOLC1 ARCN1 CABLES1 EIF5 CHST15 SLC16A10 LPAR6 PARP12 MGAT5 NCOA1 CHAMP1 DDX3X TNS4 FADS2 METTL18 PLEKHG3 ID3 HR HNF4A MARCHF2 SPTAN1 TRIB1 RPL7L1 ARHGEF28 PARP9 SMTNL2 ASXL1 ASB13 HMOX1 SON GOT1 DSEL TEDC1 TNFAIP3 DYNC1H1 CLIP1 IGF1R NRIP1 AHCTF1 RABL6 SMO BCL2L11 ABCB1 NCOA7 SLC35F6 TRIM69 TPM4 ENC1 BBC3 TNS2 FOXO1 SMAD3 AFF4 TFAP4 HSPA8 THBS1 GFI1 FGFR2 SELENOI ACSL3 C4A SLC38A2 TIMP3 TRIM47 CNTNAP1 CSNK2A2 MKNK2 SACK1D LRIG3 TSLIG3A DACT2 EFNA1 GUCD1 RAC3 BAMBI PEG10 PLSCR1 EEPD1 IRGQ MAK16 NR3C1 TRIM15 NET1 NRP2 DAB2IP SORBS1 SIK3 REEP4 ALDH18A1 PKN3 KANK1 PLA2G2A CD14 RECQL4 ASRGL1 CCND1 NUAK1 ZNF684 SLC30A1 FGA NHERF2 ITPKC MRPS15 LGMN UBN1 TPST1 DNAJB9 ABLIM3 PLEKHG6 USP38 PRRC2C RABEPK PATZ1 AP1G1 AGFG2 ALG2 PDLIM2 MCU TOB1 SETX TRIM26 HLA-E XPO5 GALK1 SNX1 KMT2C PALM FAXDC2 PROX1 RARA GMNN CASP4 KIRREL2 FAM171A2 YY1AP1 NRP1 SPSB1 AMBRA1 PTP4A1 ICAM1 JUNB NFAT5 NEDD4L CCDC69 MYCL BCL3 SESTD1 IVNS1ABP TPPP3 ACBD3 FRAS1 ARL4D MCM7 ARAP1 MTSS1 IFITM3 FN1 NDST1 ADAR TLE4 GLIS2 LRRC59 C1S CEBPA MTUS1 JCAD PLEKHF1 ZBTB7B THAP11 MYO10 GDPD5 MAFB EXT1 NR1D1 MACF1 EPDR1 SLC16A6 ABCC6 MIS18BP1 ARHGAP12 FAM43A PRMT2IP SMAD7 CCDC183 DST ACSL1 PNPLA8 MRAS SH2B1 NEIL2 AXIN2 RALGAPA2 POLR3D DDX23 SPRING1 ID1 LRRC3 HLF RAB27A CYTH1 ANAPC1 ORM2 LARP4B DTX3L RNF44 SFI1 SAMD4A GLUL HP DBP PKP2 LDB1 UBR4 WWC1 TMEM201 CCDC88C MERTK RSAD1 DHX15 LITAF CEACAM1 RRAGA IGFBP1 EVPL ITGA1 TMT1A PLEKHA1 CDKN2C NFYA MYO18A ZNF775 FLRT3 STX12 IGF2R PHLPP1 PATJ FSCN1 DNAJA1 LIFR CDS1 LZTS2 URGCP DNAJB1 CXXC5 TMEM37 GCNT1 HIVEP2 SH3GLB1 TSC22D3 CPT1A HIPK3 SACK1G SFXN3 ZKSCAN1 TRIP10 REEP6 SLC25A25 PJA2 JAK3 PLPP3 OTUB2 CES3 IPO13 PAQR7 F11R C4BPB CLDN1 YBX3 XBP1 TPP2 KLHL25 APOB HEATR1 SMG1 ACSL4 PTPRH FGFR4 SDC1 MLX CORO2A FAM169A YTHDF1 SEC23IP SPATA13 CX3CL1 YWHAH AKAP12 LONRF1 NAB2 RNF43 TXNIP ATP9A VMP1 DDX24 ZNF655 PELO RIN1 KCTD5 TAP1 SERPING1 HEATR5A ARHGEF12 NFKBIZ TTC39B GTPBP4 ZFX ABCG8 PEG3 ZFHX3 ZC3H12A CDR2 ANGPTL8 RHOBTB1 PBXIP1 MAPK13 LIMK2 GRB7 FBN1 EIF2AK2 TRIM24 LRP8 USP32 KRT8 WWTR1 PARP14 NR4A1 DTX2 LGALS8 WDR81 MMP2 REPS1 REPIN1 PLEKHG4 MARCKSL1 WSB1 RARG CSF1 KAT6A MMD LBP FAT1 ZNF703 FOSB SCNN1D EIF3A PIK3R3 ABHD15 JMJD6 SH3BP2 GNAI1 SLC71A1 ENPP1 ST3GAL4 MBLAC2 NLRC5 SPATA2 FAM171A1 TPR INPPL1 SOCS2 SHB FAM135A MDN1 STAT3 AVPI1 PSPH DUSP7 SYNGR3 BRAT1 CACUL1 CDKN1A UNKL ARPC5L ALDH3B1 SERPINB1 GOLGA3 ACVR1B APOA5 DOK4 INHBE APOL6 GPRC5C LMTK1 SOD2 FNDC3B ATP6V0E2 SLC39A14 RUNX1 AURKA PIK3CD STAT2 IFNGR1 NFKBIA NF1 TNFAIP8 CDH3 NBAS ATR HS6ST1 PDE12 HDHD3 THRA EHHADH PCNX1 RAB2B TRIM50 SPTBN1 KALRN DSP RBPMS ZNF101 SYNPO ASH1L SERPINA7 XRN2 APOL2 LMO7 EIF4G3 HNRNPF CEMIP2 MYADM ZNFX1 GTF2E1 DVL1 STAT1 PCDH1 RAB11FIP4 NECTIN2 CCDC85C MAB21L3 H1-10 CTNND1 TBKBP1 MBNL2 KLF11 ACTB RBM28 IMPA2 SP1 ABCF2 KRT18 PRUNE1 NEK6 SIPA1 MON2 PGF TNFRSF1A GFPT1 HNF1A NYNRIN LGR5 BMP4
Column: 13073_2022_1036_MOESM10_ESM.xlsx-Liver_IL-6-Gene

Genes (1263): SMAD6 UBE2H MGA PHLDA1 ACVR2B NOP16 GOLPH3L COX19 FBXO33 SIRT7 RPUSD1 SOWAHC SLC3A2 TANK SURF6 ADARB1 MKRN1 THBS1 SH3TC1 RNF103 NFYA PHF3 RBM24 KPNB1 CHST3 FKBP5 SIAH1 ST6GAL1 PDGFRB ADGRG1 NSDHL CAPRIN1 MAN1A1 AVPI1 GTPBP1 TFDP1 RPL15 ACOX2 MAOA PFKFB4 EIF5B CNOT12 CYP1A1 IKZF5 COA7 HOMEZ TMX4 DHRS3 FADS2 TOR3A EFNA1 PRKAB2 CLDN19 SH3BP5L APOL6 HSD17B2 PPARGC1B SRPK1 CYP27A1 INHBE AKIRIN2 KCTD13 TRIM24 TAT HMOX1 FOS POLH LONRF1 MAST4 XPO6 REST PHIP BICD2 TNFRSF10D GSE1 FNIP2 INPP5F RASD1 SAP130 SACS PROX1 BACH1 EDN1 THUMPD1 PTPRK SYF2 GIGYF1 RORA ZNF703 WBP2 PLSCR4 LGR4 TNFRSF12A FASN TMEM97 KBTBD2 PLA2G3 GTPBP4 ME2 HELZ G3BP2 TSLIG3A DNAJB1 ASXL1 IRF2BP2 ZC3HAV1 CSF1 PLAG1 SLC25A30 PVR AGO2 RBL2 UBTF PLCG1 IMPA1 C8orf82 HNF4A SRRT PLSCR1 FST TRIM35 TENT4A PUS1 RMND5A SLC7A5 WDR75 FLVCR1 TAF8 CNOT6L EPHA2 CLDN12 RPL3 CDIPT ITPKA CLCN6 ATG16L1 BCL3 CHMP1B OTUD1 BRPF1 MTMR12 MYBBP1A TFPI CDKN1B BTG2 PPM1H CCNG1 ANKRD26 ZNF784 ENO2 NFE2 MAPK6 VPS54 CBARP ASXL2 CABLES2 DEPP1 CDC37L1 DNAJB14 LRRC8B CIRSR ECT2 CEMIP2 SLC16A3 GCC1 CDC25A MAST3 MAP3K3 SND1 FBXO31 P2RY8 RUNX1 SLC25A6 AMD1 CCND1 USP2 GCC2 MRPL10 TNPO2 CKAP2L TNFRSF10B HBP1 ETS2 PLEKHG3 FOXJ3 PNP RND1 KCTD15 BRD8 NCBP2 CXADR HDHD3 HK2 TTL RBP1 SERTAD2 ALDH1L1 UBE2Q1 DUSP3 ZCCHC2 PHGDH KIAA1217 FAM76A PNN SLC25A22 MEF2D NOCT CNOT8 DNAJB9 ZNF649 WNK4 PALMD CAVIN2 NHSL1 SNAPC4 CCN2 BKGD MAD2L1BP H1-10 CCDC88C CDCA7 AURKB MAP2K7 SGK2 STAU1 CNNM2 CBX6 SLC16A1 TADA2B NCS1 NIPBL DBN1 TAB1 CD55 MPP3 NFKB2 SLC22A9 ADGRG6 ZBTB7B UNKL RNF122 PUS7 CHD6 CENPC B4GALT5 PSME3 SAT1 PPIF DUSP10 APAF1 GLIS2 CCDC117 PHF23 LMBR1L KLF13 NFE2L2 XPO5 DYNLL1 NFKBIL1 KLHL24 HMGCR UBC RRS1 GFOD2 ASB6 DUSP1 SLC2A14 GJB1 IRGQ SMG1 MINDY2 ZFYVE21 FRMD8 HAGH CLTC PLAU KLF15 NCOA7 FZD5 TRAPPC2L NFKB1 WDR48 MTHFD2 ADGRL2 XPO4 HSPA13 SMC3 CTTN VEZF1 ATG2A HNF4G MARF1 FOXN2 MISP C1orf216 ARHGAP29 PAIP2 ZBTB5 HSPA8 TNFRSF19 ADGRG5 FOXC1 SLC38A2 EPC2 SH3BP2 PEX10 SLC25A25 SLC2A2 PWP2 SLC1A2 DKC1 CBX2 RAE1 PPM1A ZNF277 FAM193B BIRC2 USP36 TASOR2 FHOD1 PPP1R3C PLEKHF2 SASH1 PUM2 TJP3 CDK7 GPATCH4 MTSS1 SHROOM2 ZYX HOMER1 PEG10 KLB DAAM1 MLX RNF38 ITGA2 ARHGAP17 YPEL2 FASTKD2 PFKFB3 SH3PXD2B NOTCH1 NEK7 PHLPP1 ARID5A MTMR4 MIDEAS CDK17 MBTD1 MBNL2 ACTR6 DDI2 PDLIM5 HHEX GORAB ZNFX1 SNRK IRF2 TBX3 IL1RN PEA15 SH3BGRL2 RBM38 SMAD4 UTP4 NOL6 LMTK2 PNPLA2 DCAF7 PIK3CD CDKN2B KLF5 NAGPA HNMT SOD2 DDX31 TGFBR2 SLC12A6 EZR ACAP3 LRP8 FEM1C RB1CC1 THRAP3 OIT3 MED30 KLF6 ARHGEF28 ARFGEF2 PISD MCM4 INPPL1 PCGF5 TMEM181 PSKH1 SESN1 PPARA TUBB KLF10 STX5 MICALL2 ARID4B ZNF775 PITX1 TTC33 C2 POLR1E IP6K1 UBB KAZN YKT6 BATF2 TMEM51 PATL1 RETREG3 REC8 ABCF1 WDCP CTSD ARPC5L DDX42 GATAD2B GMNN HSD17B11 LTV1 TIMM44 MAP3K14 TEAD4 ESRP2 ZNF217 MAGI3 KNOP1 TP73 SEPSECS MECP2 STAG2 TLCD3A G6PC1 GRPEL1 RNF4 MED4 ISLR TWF2 GFOD1 YWHAH IGFBP1 BRD3 RIOK1 MKNK2 SERINC1 HPCA PROSER2 KPNA3 EPPK1 RTN4R GPT2 HNRNPL MUL1 LSS CARD10 LDHD CTPS1 NCOA5 EVA1A DDX5 TLE4 GTPBP2 KLHL26 WIPI2 ATP6V0A2 CDK12 GEMIN5 LYAR NUP62 WDR5 ULK1 SMAD3 EDA ARMC8 JMJD1C CREB3L3 NR1H2 GTF3C4 RPF2 UTP20 ID4 HSDL2 FGFRL1 TEPSIN CDKN1A BMF TXLNA ZFX HSPA12A SNTB1 TBC1D15 SNX9 PGAM5 CHAMP1 ATXN3 SRSF7 DENND4A ZNF740 SNIP1 ZC3H12A HMGCS1 GTF2E1 PCMTD1 ZNF24 MRPS23 SYNE1 SNAI1 RNF44 NOLC1 LIPG ID3 KLHL18 JARID2 TGIF1 LMTK1 ATP4A CNP UBXN7 CTDSPL EIF4B NKD1 PPFIBP2 BTN3A2 MED1 RNF43 PHLPP2 DDIT4 MIEF2 DDX20 MEPCE CLIC1 GFI1 PAK1IP1 SERINC3 POLR1C SESN2 HES1 DNAJC2 VCPIP1 LSG1 SYNPO AFTPH SMAD9 FRAT1 MAP4K3 MYC BBC3 NAB2 AKR1C3 RPS9 IL1R1 CLDN1 LRFN1 TSC22D4 PDCD4 GPD1 INSIG2 LPAR6 E2F4 SS18L1 RBM28 DAB2 ARID5B AHCY MXD1 MARCKS GABARAPL1 SLU7 DUSP7 EXT1 CEP85 CERK ARID4A TAF5L GRB7 TBC1D23 ZNF33B TUBG1 ARHGEF3 ARRDC4 DDX21 FOSB ALAS1 CREB3L2 FSCN1 SLC16A13 CCDC137 HLF ABHD6 TRIM38 LHFPL2 PHLDB1 BDH1 ZCCHC8 RABAC1 ARL5B YTHDF2 ATF2 MYCL PGF SERINC5 CEBPG PWWP2B ELF4 SETDB2 AGPS PPP1R15A ZBTB11 TRIB3 PIK3R3 IFFO1 ADCY6 MRAS LRFN4 BAZ1A RAB40C PNMA1 RSRC2 ZNF398 FKBP8 BCORL1 NOP58 ETV5 CHD4 HMGB2 SLC61A1 TNFSF10 MAK16 ZKSCAN1 NR3C1 PLAGL2 RPRD2 RFX2 ELL CITED2 TBC1D4 SLC38A12 ZMYND8 TOB1 DGAT1 FGA FBXO38 KDM7A LIMA1 MICU1 SCAF4 SLC38A1 ZFAND5 AKAP9 ANKRA2 MAFB TOMM34 SIN3A SV2A SLC25A43 WDR81 YTHDF1 NCOA3 IL1RAP XBP1 MXD3 TPRN RRP36 KIF5A DNTTIP2 FOXJ1 NUFIP2 FBXL3 NCEH1 CBX5 TBCEL APOL2 SSTR3 RETREG2 SIRT1 BRWD1 RRP1B PLXNB3 NRP1 RFC1 ITPRID2 DNAJB4 ALDH1B1 CNKSR3 PBXIP1 KLF11 PPP1R10 DNMT3B CHST10 PINK1 FMR1 ABAT SCD COPE UBL4A CORO1C RFFL TP53INP1 PDGFA KLHL28 PTDSS1 LRCH1 LATS2 ATAD1 STOM RELB RAP1GAP OTX1 ZKSCAN8 TYRO3 FAM217B ADAMTS4 IFIT3 MEX3A RPL13A RHBDL1 SC5D RAD21 DDX24 CHD3 IQCE TNFRSF10A IRF2BPL ZNF687 RRP9 MARCHF6 TRIM65 DUSP14 KDM5C FGL1 PIKFYVE SPON2 SUOX TOX3 PDPK1 SLC39A10 NOP56 GAN PPM1K RPS2 BCL6 TET3 ACSS2 HIVEP2 CSK ZBTB2 TMEM245 ERLEC1 COTL1 PIM1 BEND3 C6orf132 FITM2 TLCD4 NFKBIZ ARL6IP6 TSNAX CREBRF IRS1 IFNGR2 STC2 TSSK6 PHAF1 SSH2 ZBTB44 ILRUN GGA2 CDK19 RAB15 NSL1 GAMT F2RL1 IMP4 SLC2A3 YEATS4 SPSB2 KLHDC3 CHSY1 NEDD9 FBXO8 KANSL1 AMBRA1 PLCXD1 TRIM11 WARS2 MDM2 KANK2 TMEM121 KCNJ10 TAOK2 GCLC ATAD3B EIF4EBP2 MTCL2 RANBP2 SIK2 ZBTB24 TMT1A RNF125 IWS1 SOX18 MAT2A AHR EIF2AK4 GATA2 RNF144B DDX17 LEMD3 PIK3CA DHX33 FOXA3 GRAMD2B ANKZF1 TM4SF1 EGLN3 LMO7 CLK1 SGCA DPYSL2 GNAZ ETV4 NES TSC1 LIFR WAC RDH13 DIP2B IL6R B3GNT2 CNNM3 PLIN4 LMO4 CPEB3 PTP4A1 CSNK1G3 AP1AR TIMM22 SLC19A2 PPP1R13B BHLHE40 PUM1 PRP4K ACTR5 FDFT1 HIPK1 PRKDC YPEL3 CYCS ZFP36L1 SIRAL2 TRIM15 NOP53 SYNJ2 QTRT2 PCK2 MXD4 CAMK2A RNF167 PNRC1 PLD1 KANK1 UBE2G2 KIF20A PCK1 GARRE1 WWTR1 MICA AFF4 FOXO1 DEDD2 ID1 MVD NFKBIA HSPA12B ARC SINHCAF TOR1AIP2 TRA2A TGOLN2 HDAC5 SLC39A14 NET1 GATA4 NECTIN1 PJA2 TTK EPOP PPRC1 RBM12 PASK POP1 MOCOS TXNIP RASSF7 GADD45A GPSM1 PGP HSPH1 LEPROT POLR1D GDF11 MVK CDC42SE1 SLC17A2 YPEL5 GPANK1 IQCB1 RXRB EEF2 NRARP AJUBA LNX2 LCOR KMT5A PDCD11 ZSWIM4 A1CF NUMA1 JMJD6 CDR2L CBL DUSP16 NBR1 RFX1 CDKN2D MON2 FOXP1 STARD13 TNS4 ACOX1 TRAK1 DYRK2 CXXC5 GNB1L RAPGEF5 ERRFI1 TUB ENPP1 AHDC1 KATNB1 ABCF2 OXR1 MTSS2 FLAD1 MAP3K8 POLR1B UAP1L1 KMT5C FOSL1 ERBB3 TRIM23 CSNK2A2 CARHSP1 RICTOR SLC25A36 SLC6A8 FOSL2 UGGT1 IL11 PAWR NACC2 LPCAT1 AEN ITM2C LZTS2 TEDC1 MSH6 MID1IP1 IRF1 NBPF1 SLC7A2 DCAF5 SIK1 HEG1 TRAF3 FLCN RNF5 FBXL12 URB2 ACLY OTUD5 FOXN3 PHF8 ETNK1 PCF11 TPM4 DDX3X ZNF516 KAT6B CSNK1E FXR1 FTSJ3 ZC3H4 WASL NOL9 TNKS CCNT2 ELMO3 NR2F6 KLF9 ANO6 VCL NXT1 ZNRF1 NR2F2 RUSC1 FAXDC2 KIAA0232 FNIP1 TFEB ZBTB10 SMTNL2 C2orf68 SESTD1 EEIG1 MAF1 FADS1 ENO3 CCNG2 PUS10 FOXO3 CORO2A ID2 VPS51 COBLL1 TUBA1C CILK1 ABTB1 ATG13 KDM6B MSI1 HEATR3 TLE3 YWHAG MGAT5 NUCLEOLIN DHCR7 SQLE PRKAR1A TOE1 UBR5 PTCH1 NUMBL BYSL LGR5 ARRDC3 MNT FBLIM1 ORMDL3 LRRC8A UBN2 GOLPH3 BAMBI GSPT1 TUBB4B RAB11FIP1 ACVR1B RCOR1 NTN1 ANGPTL8 TIA1 WEE1 BTG1 TBX2 FAM13A PHC2 PDGFB SGK1 NIFK AP1M2 MARCHF8 FMNL2 STMN3 GRSF1 DNMT3A PMM1 GDPD5 RPUSD2 MARS2 HIVEP1 RSBN1 HSD11B2 SLC20A1 COQ8A EIF1 MTMR3 PNO1 MOAP1 WDR3 LRRC45 SPRED2 NTN4 ATP13A3 MAP1B CCND2 RANBP10 RSL24D1 MTA2 CHST15 SEMA4C CPEB4 SH3BP4 MTMR10 MBNL1 CD2AP MCL1 CAMKK1 DCAF12 SLC25A41 PDE12 TACC1 PRR5 RPL13 BCAR1 PTPRH SQSTM1 ODC1 NSUN2 FAM111B CISD3 RAB2B CLCN2 ARAP1 TRIM62 RPL18A XRN1 TNKS2 ZNF77 EGR1 OSGIN1 LCAT ENTR1 CHD2 RELL1 FGFR3 SLX4 NOP2 ZBTB22 RGCC CBLB HP SH2B3 KLHDC2 RHEX ZBTB38 RBM33 DYNLL2 RFLNB MAFG ASPM JAG1 PCYT1A PRPSAP1 CIRBP KDM3A PPP1R18 RNF168 TIGAR SLC12A7 TIMM8A NOTCH2 TESK2 BSDC1 HNRNPH1 TCP11L2 GPBP1L1 ZNF385B YIPF4 TNRC6B MIS18BP1 KLHL14 NCR3LG1 ZC3H12D RBMXL1 DOK4 CEBPD RHOBTB1 HERPUD1 ACTB ALDH2 VPS18 ZBTB46 TNFAIP3 ZNF121 ECHS1 PLPP3 PRKAA1 SRSF6 DIPK2A MRTO4 NIP7 TMEM201 CCN1 PSMD11 CHPT1 FBXO42 PIK3R1 NCOA4 PPM1D INHBB TPM1 ZCCHC10 CTDSP2 FERMT1 CENPA ACSL5 PLIN2 CCNE1 CHIC2 SLC35C1 SLC7A11 RPLP0 GZF1 RRP1 TRIB1 USP27X PPARGC1A NISCH DAPK1 ISOC1 CDK5R1 KANK4 RBMS1 FAM169A EVPL ISX TENT5A VPS4B LIF BMP4 C1orf198 SLC2A8 EPHA1 NR2F1 ZNF827 TRIP10 ATG14 AFMID LGALS8 IGF2BP1 ATXN7L3B DTX4 AMER1 LETM1 UBR3 ZBTB9 ASPNAT CNN2 NEIL2 MYADM EPN3 JUND SPRING1 KRT19 MTM1 GUCD1 JPT1
Column: 13073_2022_1036_MOESM10_ESM.xlsx-Liver_INSU-Gene

Genes (7): SAT1 FLOT2 BIRC2 DCTN1 EZR TMEM14B CHMP1B
Column: 13073_2022_1036_MOESM10_ESM.xlsx-Liver_ISOP-Gene

Genes (330): FOXP1 RNF144B IER2 SH3RF1 TGIF2 USP11 PICALM SHH ANKRD13D LGALS8 HAUS6 PUM3 ARID5B VPS9D1 NAB2 EGR1 PPP1R10 MNT ALDH3A2 BMP4 CREB3L2 JMJD1C BAMBI REV3L ALDH1B1 LPIN1 SNRNP70 BCLAF1 CDK6 ZBTB2 KCTD13 SLC3A2 ZBTB38 USP54 SOCS6 PPP1R12C GPAM KYNU TEAD1 ZNF775 TP53INP1 HIPK2 DLC1 CTNND1 TSC22D4 WWTR1 RANBP2 ATP1B1 ERG28 MST1 DDX17 CREB1 DNAJA1 POLR1B MGA ARHGEF28 CAND1 NCOA4 DMD HOMEZ TOPBP1 TLE3 PIK3R3 TUT7 CDKN2D PCM1 STK17A USF2 ACLY FASTKD2 ALDH1A1 FADS2 PSME4 SRSF6 GGT7 AMD1 PROX1 TNFRSF10D ARHGAP5 RCL1 JUNB RND1 BAZ1B NR1H4 SLC2A6 MTMR10 HMGCS1 MTMR12 PEG10 RAB40C VCL NOL11 AKAP12 VEZF1 PTP4A1 EMSY SIRT7 DOCK7 BORCS6 LPAR6 PCYT1B TTC21B PHF23 TNFRSF19 TAB3 TXNIP PCSK9 KRTCAP3 STAG2 DDX21 CXADR C1GALT1 NCOA3 PHACTR2 TRIB3 UBOX5 EEA1 H2AC6 HEG1 EVPL NUP153 LIFR CIP2A NOTCH1 PKP2 RIF1 IPO7 MRTFB ATAD1 UTP20 MYO10 LPCAT1 UBR5 JUN CLINT1 RAB11FIP4 SGK1 KITLG FBXL12 NRP1 SETD2 TARDBP QRICH2 AP1M2 PLEKHF1 AJUBA TGFBR2 HAGH PPP6R2 SAT1 TEX10 DCDC2 SLC38A2 LTB4R TRPM7 SH3BP4 NKTR FAM111B KCTD7 SLC16A1 POLL CCNG2 ACTB NEDD9 NR3C1 SEC31A EXOSC9 ZC3H4 ANAPC1 MICA MBNL2 PTPN12 LDLR HSPA8 ZNF649 LIMK2 TPM4 RAD23B KMT2A EDN1 PUM2 TNFRSF10B WBP2 FOXO1 HSD17B10 PHF3 RORA ITPR2 RNF145 TP53BP1 FDFT1 PRPF39 ACOX1 ANO6 PPP1R13L SRSF2 IFNGR1 USP13 XPO5 ANGPTL8 NRIP1 TNFAIP3 PLPP3 AHCTF1 SPTBN1 BRF1 PDLIM5 KIF1B PRKAB2 NFAT5 ARL4D IL6ST TRIM24 H1-0 ELL2 TNK2 SLC23A2 MVD H1-10 KLHL14 HNRNPLL KIF5B DNAJB14 SRRM1 GAPVD1 CTNNAL1 RSRC2 TRIM11 SMG1 MXD3 CNN3 HMOX1 PRP4K RNF123 CDK5R1 UNC5CL PPARD ATP2A1 PPARGC1A MICALL2 SMAD7 CNOT1 TASOR2 LMO7 SLMAP SAR1A ATF2 ABL2 ORAI1 DAB2 NCOA2 NOP58 TOP1 MSMO1 NFKB1 CORO1C TMEM14B SRSF7 ZNF703 MSH6 CHML RAP1A PAWR NLRX1 PTAR1 CPLANE1 DLG1 RPS6KA3 HNRNPDL RAB30 JAG1 MET XBP1 PCF11 TM4SF1 RHOBTB1 KIF3C PEG3 KLHL26 LATS2 ID3 MGME1 CDKN1A ZNF688 LARP4 SERTAD2 TAB2 STK11 ZNF217 SNX33 RBM10 LRCH1 PRKAA2 ARRDC3 CCN2 KPNA3 EPO RALGAPA1 PHYHIPL SF3B1 RBBP6 NECTIN3 DDX3X SEC23IP MKNK2 LUZP1 LMTK3 HECTD1 DHX15 AHR SON MAP3K1 DDAH2 ACSL5 ATAD2 ANKZF1 LIPG UBXN7 WWC2 WDR43 ERMP1 MVK SQLE MRPL50 SMARCA1 CAVIN2 LANCL1 AMOTL2 ABCD3 PPP4R1
Column: 13073_2022_1036_MOESM10_ESM.xlsx-Liver_LAUR-Gene

Genes (8): PIM1 EPAS1 ERRFI1 AKAP9 SLC30A10 SERPINE1 PLA2G2A BHLHE40
Column: 13073_2022_1036_MOESM10_ESM.xlsx-Liver_LEPT-Gene

Genes (230): DAB2 TFEB TIMM13 MED25 KLHL42 ATP1B3 ADRA2C GOLGB1 KMT2A HMGCS1 SIK1 SMOX CIRBP PRKAB2 AKAP9 ERF SNRNP70 MGA MICALL2 TSPAN17 SPHK1 EGFR PPP1R14B GSE1 GFPT1 SLC23A2 CKAP2L TCF12 PEG10 NCR3LG1 PCM1 SF3B1 HSD17B12 P3H3 SLC39A14 KDM3A PODXL2 WWC2 EMSY PITX1 PDLIM5 DENND4C FKBP8 NES FAAP20 DCXR TEX10 ERMP1 REPIN1 VGLL4 ARID5B PRKAA2 MARCHF6 RACGAP1 NR2F6 SDF4 BHLHE40 ZNF598 CDC42EP2 TSC22D4 BRF1 SLC3A2 SOX4 DNAJA1 KIF5B SIRT7 CNOT1 BDP1 ANO6 NFAT5 TAB2 PEG3 SEC31A PRELID1 TNS2 KRT19 MED1 ATAD2 SUMF2 IPO7 CEP350 NOL11 UBR5 FAM110B XPO5 CCND2 SNTA1 SAMD1 UBXN7 TOMM40 DNPH1 SCYL2 USP54 MET RIF1 SC5D GPAM NEDD9 SMG1 C4A CCN2 KRT8 ATAD1 PEX11A USF2 PLA2G2A SSBP4 CCDC124 MARCKS MTMR12 NIBAN2 U2AF2 FOXA2 BIRC2 RRP1 GAPVD1 PUM1 NACC1 TLE3 AHCTF1 TUBB6 CREB1 KAT6A NDEL1 ULK3 HSD17B10 PPP1R9B KMT2C EXOSC6 DHRS2 DNAJB9 GPC1 PDGFA DDX3X MARF1 TPR EMILIN1 HMGCR ATAD3B NUFIP2 ASXL2 STK11 THAP11 RAD50 ZC3H4 VASP ZNF787 ITGA2 LZTS2 ARFGEF2 NCOA3 NUBP2 PUM2 ZBTB38 HECTD1 MBNL1 NECTIN3 DLG1 MSI1 SSNA1 TOR4A SQLE BOLA2B ZHX3 ALB USP24 SDC1 NCOA1 CAPN1 MISP SERPINH1 NCOA2 RANBP2 IRF2BP1 SEC23IP BMP4 DRAP1 TTK TOPBP1 INSIG2 IGFBP6 SOS1 ELP1 ATF2 GRK2 OGT UTRN GGT7 TIMM44 ERRFI1 MRTFB DHX15 MDK PICALM SLC16A1 DYNC2I2 COL9A3 GATA2 KCTD17 CTNND1 NUP153 ARCN1 SLC31A1 HSPA8 ARSI NOP53 CHLSN TRPM7 MON2 PTGES2 NKTR SERTAD1 FBXL19 CCDC85B ASPNAT ANAPC1 FSCN1 PKP3 TEAD1 ZNF48 USP34 TLNRD1 TGFBR3 FLNC ZNF703 PJA2 SHH FDXR GPSM1 JOSD2
Column: 13073_2022_1036_MOESM10_ESM.xlsx-Liver_METF-Gene

Genes (496): KLB AHR OSGIN1 TPM1 NFIL3 IQCE VPS54 IL4R PLA2G2A MSI1 TGFBR2 CLIP1 ACVR2B BMF NFATC2 FOXO3 BAHD1 EPHA2 SH3RF1 SEC11C NRP2 PRKAR1A LMTK2 MCL1 PAQR9 APOL2 NR1D1 PCGF1 A1CF WWTR1 DNAJB1 ERF CYP27A1 SCGN PEG10 AVPI1 PHETA1 WASL MTSS2 NR2F6 TXNIP AJUBA INSIG2 RFX1 TEAD1 PPTC7 RSF1 EDN1 CEBPD NDRG1 TMPRSS2 MNT SKAP2 CNNM2 TRIM31 FGFR2 ATP2A3 QDPR BIRC2 AOC3 ADAMTS4 MTUS1 FST COL1A2 GPD1 RRAD GATA6 LYAR TBX4 TOP1 LIMA1 FGB DHCR7 ZNF217 YAP1 SLC22A23 FBLIM1 SLC3A2 PUS1 SEMA7A PPP1R13B KIF20B SIX1 ALDH1B1 SNX33 PUM1 HIVEP1 ITPRID2 NECTIN3 PPARD MLLT6 MAP3K2 CD22 GASK1B NET1 NFE2L1 ERRFI1 MICA FASN PLPP3 PPP1R2 SUCO RALGAPA1 TLE1 EEA1 PSME3 APBB2 KDM2B FOXJ1 COBLL1 CSNK1D CDC42EP2 VASN EZR SCML1 GFPT1 LDHB CCND1 DDX11 GSTP1 HOGA1 TNFAIP3 ACVR1B ARHGAP21 CCN2 LDLRAD1 SGPL1 TRIM26 FOSL2 OIT3 ASB2 KLF5 CDKN1B NR2F2 ARHGAP35 DNMBP ORAI1 CEBPA NGFR SHH ALAS1 ELOVL5 SALL1 ECT2 MRAS DDAH2 CNKSR3 ERN1 NFE2 ABHD12 ARL5B FGFR3 AKIRIN1 NEDD9 VGLL4 PNRC1 CXADR TNKS2 DSP MTSS1 ATAD2 CYP1A1 TAB3 EVA1A SOX9 RARG CEMIP2 MAGI3 ENPP1 DAB2 BRICD5 LRIG1 IL1RAP NFE2L2 ANGPTL8 CERS4 CAVIN2 CTSA AXIN2 H1-10 SLC7A11 FGL1 CDK19 MAP3K8 CYP2S1 SERPINB9 LATS2 PTAR1 GTF2I ST6GAL1 HIC1 ZNF517 KLF11 CEP350 TLE3 MBNL1 PRKAB1 STK17A FOXQ1 CPT1A RARA STOM HMOX1 TRIM24 SERPINE1 SKIL FOXP1 TPM4 FOXA3 SGK1 VSIR MBNL2 IL11 DEGS1 TMC6 TGFBR3 SREBF1 ARMCX3 SLC20A1 ELF1 PCM1 RHOBTB1 FGG TMEM51 FGA UBAP1 TIMP3 ELL2 WDFY2 CSF3R RAB11FIP4 SLC25A20 RGCC NCR3LG1 DAPK1 ITPR2 UBXN7 RUNX1 SGK2 WEE1 TOB1 ATF2 PKP2 NINL SLC30A10 PDLIM2 NBEAL2 HOXA5 IRF2BP2 ARRDC4 CDK17 FOSB ACOX1 ELF3 CHST15 EPS8 FBXO31 MGAT2 NUDC TRIM8 ERBB3 LUZP1 TIA1 CCNG2 NCOA4 MSN NMRAL1 AMOTL2 GDF15 INHBB RNF19B DONSON ZFHX3 LPAR6 ZNF703 FBXL4 PROX1 ZNRF3 SAMHD1 RC3H1 SLC38A2 NEDD4L NEU1 KIF5B SLC16A5 FZD4 E4F1 SLC17A2 WNK4 DST ATF3 MGAT5 SESTD1 BBC3 RFX2 IL1RN BHLHE40 ANGPTL4 FOS PRKAA2 CDC42EP1 PDLIM5 CEBPB SLC25A30 ID3 SERTAD2 RAPGEF5 NFAT5 AKAP1 AKIRIN2 SLC7A5 SLC13A5 HMOX2 MAP3K1 AFF1 GK ARRDC3 ITGA2 TLN1 TENT5A KLHL26 IL1R1 CDK6 EPHA1 CCDC12 UBR5 LNPEP PCK1 HHEX DPYSL2 RAPGEF2 NRIP1 DDX42 STAM TRIB3 EPAS1 B3GNT2 FOXO1 GSN ID2 CCND2 AHNAK NAT8 RASSF5 ACACA MTMR12 RBM28 E2F3 REV3L AGXT DCUN1D3 PDGFA PPIF ACOX2 TNFRSF10B SCNN1A FOXA2 MON2 SLMAP CYP26B1 BCL2L1 CREB3L2 TRIM36 NOMO1 DIPK2A EGLN1 DHRS3 RNF43 CTSB TSKU KLHL23 TLE4 TRIB1 SERPINA7 CHST3 RORA SP1 SECTM1 ENC1 TRIM15 NAB1 TTLL4 BMP4 ZFAND5 RCOR1 CBL SOCS1 VAV3 BCL3 PHLDA1 C6orf132 TCF7L2 ATF7IP2 RNF144A NR2F1 TEAD4 JMJD1C GIGYF1 AMDHD1 APLP2 NAB2 GDPD5 SLC16A6 TRIM71 ARID5B SPR FAM117A DLG3 IGFBP1 PPIL4 MARCKS SOS1 BLTP3A RGS3 PLEKHA7 ZBTB7B ADH6 DUSP9 NR6A1 LBR SEMA3F APAF1 RFFL PHLPP2 GLIS2 IGSF8 CDKN1A PRF1 XRN1 DDX23 DLG1 MTMR4 IGFBP6 SERPINA5 LIFR PLPP6 TBX3 ATG16L1 CX3CL1 NADK2 HSD17B2 EEIG1 BCL6 GNAI1 RBM12 OTX1 ZNF518A PPARG DNAJB4 ADAMTSL4 DDAH1 ACP1 HMGCS1 HOMEZ PRKAB2 OSR1 IDH1 NFKBIA UBN2 TOR1AIP2 GSE1 IFFO2 KANSL3 TF ARAP1 UACA NFKB2 BAIAP2L1 MAST4 PHYHIPL MCM3AP HOXA1 DUSP16 PTP4A1 KIF21B IRF2BPL PTCH1 LIMK2 ZBED1 KLHL14 CDC37L1 SSTR3 CXXC5 PHF8 F2RL1 ACSL3 ZKSCAN1 ZBTB2 LPCAT3 PDE12 HIPK1 TNFRSF19 IRF1 WWC2 ARL4D APOC1
Column: 13073_2022_1036_MOESM10_ESM.xlsx-Liver_RETA-Gene

Paper: PMC8925074 (part 6 of 11)
